Paper: PMC8224969
Source: Rummagene, which extracts columns of genes from supplementary tables. Genes are given as human symbols even where the study used another organism, and not in the table's order.

Column: pone.0253539.s004.docx-0-
Caption: with p-value<0.001. The percentage improvement in knowledge ranged from 2.1% - 347.3% (Refer to **S1 Table**)  Responses of pre-post knowledge assessment question wise (N = 4474).(DOCX)  Click here for additional data file
Genes (19): KRT1, KRT10, KRT14, KRT15, KRT16, KRT17, KRT18, KRT19, KRT20, KRT23, KRT24, KRT25, KRT26, KRT27, KRT3, KRT4, KRT5, KRT7, KRT9
